Paper: PMC8502877
Source: Rummagene, which extracts columns of genes from supplementary tables. Genes are given as human symbols even where the study used another organism, and not in the table's order.

Column: Table_4.XLSX-up_COM_vs_Control-Unnamed_20
Caption: Click here for additional data file
Genes (14): ABCA9, ANKRD11, BRI3BP, CLMB, DISC1, DNMT3L, GSN, NPHP3, PXDC1, SBF2, SLC1A7, SLC5A4, SORCS3, SPANXA1

Column: Table_4.XLSX-down_COM_vs_Control-Unnamed_20
Caption: Click here for additional data file
Genes (15): ACTN3, FAM13A, FOXD3, HIPK1, ITGA9, LHFPL3, MRPL30, NECAB1, NEFL, RBBP8, SFTPD, SSH2, TP53TG3C, ZCCHC24, ZFPM2
